Paper: PMC11304842
Source: Rummagene, which extracts columns of genes from supplementary tables. Genes are given as human symbols even where the study used another organism, and not in the table's order.

Column: 12964_2024_1774_MOESM1_ESM.xlsx-Table_S2-Table_S2_The_sequences_of_qRT-PCR_primers
Genes (22): ASAH1 B4GALT5 CERK CERS1 CTNNB1 GALC GAPDH GBA1 GBA2 KDSR S1PR1 S1PR2 S1PR3 S1PR4 S1PR5 SGMS1 SGPL1 SMPD1 SPHK1 SPTLC1 SPTLC2 UGCG

Column: 12964_2024_1774_MOESM1_ESM.xlsx-Table_S5-Table_S5_The_relationship_between_the_expression_of_16_sphingolipid_metabolic_genes_and_overall_survival_in_AML
Genes (16): ASAH1 B4GALT5 CERK CERS1 GALC GBA1 GBA2 KDSR SGMS1 SGPL1 SMPD1 SPHK1 SPHK2 SPTLC1 SPTLC2 UGCG
